Source: Rummagene, which extracts columns of genes from supplementary tables. Genes are given as human symbols even where the study used another organism, and not in the table's order.

Genes (6): GSDME, GSDMD, PYCARD, IL6, NOD2, GPX4
Column: fmed-09-822806.nxml--Unnamed_0
Caption: λ value (Figures 2F,G). Their respective coefficient values in this model were listed in **Table 1**  Six pyroptosis-associated genes and their coefficient valueGPX4GSDMDGSDMEIL6NOD2PYCARD

Genes (33): CASP4, NOD1, IL1B, NLRP3, TNF, PLCG1, IL6, NLRP6, CASP8, GSDMC, PJVK, CASP6, AIM2, GSDMD, IL18, SCAF11, CASP3, PYCARD, GSDMA, GSDME, CASP9, NLRC4, CASP1, GSDMB, ELANE, NOD2, NLRP1, NLRP7, CASP5, TIRAP, PRKACA, NLRP2, GPX4
Column: Table_3.XLSX-Sheet1-Genes
Caption: and obtained 488 DEGs between the two different risk groups through differential expression analysis (**Supplementary Table S3**)  Click here for additional data file

Genes (32): GSDMB, NLRP6, GSDME, NOD1, PRKACA, GSDMC, TIRAP, NLRP2, SCAF11, CASP8, TNF, GSDMD, AIM2, CASP9, IL18, IL6, NLRP3, CASP6, GPX4, CASP4, PLCG1, PJVK, NOD2, ELANE, GSDMA, NLRC4, NLRP1, CASP5, CASP3, IL1B, PYCARD, NLRP7
Column: Table_3.XLSX-Sheet1-Ensembl_IDs
Caption: and obtained 488 DEGs between the two different risk groups through differential expression analysis (**Supplementary Table S3**)  Click here for additional data file

Paper: PMC8920994
